Paper: PMC5309775
Source: Rummagene, which extracts columns of genes from supplementary tables. Genes are given as human symbols even where the study used another organism, and not in the table's order.

Column: srep42573-s2.xls-273_gene_pair_exp_methyl_HCL_pe-Gene
Caption: Supplementary Dataset 1
Genes (168): RAB37 LIMS2 ATXN3 CEMIP MESP1 TBX4 CDO1 LILRA2 SOX17 IL11RA UTP25 SOSTDC1 STAT5B IKBKE EFEMP1 RUNX2 SLC2A3 CALCRL CDH13 HIF3A DDOST CSF3R EDNRB TEK PROM2 MAP2 ABLIM1 ADGRE3 NR4A1 JDP2 AQP1 GATA2 FA2H FUT3 SACK1A VWF TMEM88 COX7A1 ATIC CLEC1A SNCA SOX18 SERPING1 CDKN1C CP S100A3 FXYD1 SLC14A1 SYNJ2 RASGRP2 TARBP1 PECAM1 GRIA1 MME EGFL7 ANGPTL1 NRN1 AKAP12 PCDH12 ANLN ENG LSAMP TIE1 SEMA3G ST6GALNAC1 HSPA12B CLDN5 HMGN1 SLC66A2 CNTN6 TRPM2 ART4 CYGB GPM6B FGF2 FAM107A TLCD1 SPDEF LRRC32 RORA CLEC14A XDH RHOJ FOXF1 PPAT ULK2 SFN SEPTIN4 HABP2 IL18RAP KAT6B NTNG1 BACE2 RASIP1 RPS6KA2 EHF SPARCL1 EPAS1 ICAM2 STAP2 TBX2 SRPX2 FBXL19 GSTM5 CA3 MAL TBX5 HYAL2 ABCA3 RGS5 ACVRL1 ROBO4 BLNK SCN2B TCF21 FLT4 GAB1 IGSF9 LGALS3BP AGR2 MAPK13 P4HA3 EYA4 HSPB8 LTC4S FUT2 SELP OLFML1 FRK SLC67A1 SCN4B STXBP6 MAMDC2 CDKN3 NIPSNAP1 MMRN2 CYYR1 PYCR1 PDE8B CD300LG GCNT3 LRRN3 NDRG2 ZBED2 ARHGEF19 KDELR2 PTPRN2 PTGIR JAM3 HSD3B7 NOTCH4 FARP1 BCAP31 DCC AGER CLEC4E LGI3 ARHGEF15 AP1S1 APOLD1 FPR1 ZDHHC3 TK1 HDHD3 MPZL1 CLEC3B PDE1C TAL1

Column: srep42573-s2.xls-Cluster1-Gene
Caption: Supplementary Dataset 1
Genes (28): SRPX2 PTPRN2 GCNT3 ZDHHC3 GSTM5 BACE2 DDOST BCAP31 CP BLNK NOTCH4 EHF LGI3 ST6GALNAC1 IGSF9 PROM2 ANLN HSPB8 FUT3 MPZL1 PYCR1 SFN LGALS3BP HMGN1 TK1 KDELR2 NIPSNAP1 AGR2

Column: srep42573-s2.xls-Cluster2-Gene
Caption: Supplementary Dataset 1
Genes (77): HYAL2 CD300LG CYGB EFEMP1 TIE1 ATXN3 FAM107A LRRC32 STXBP6 S100A3 MAL CSF3R CALCRL JDP2 CYYR1 ZBED2 LILRA2 PDE8B OLFML1 ICAM2 RPS6KA2 RHOJ RAB37 LIMS2 SLC2A3 RASGRP2 GPM6B MAMDC2 EDNRB FXYD1 APOLD1 AGER CLEC3B CLDN5 SCN4B MME NR4A1 ENG SPARCL1 HDHD3 XDH AKAP12 MMRN2 TBX2 RORA SLC14A1 SEMA3G ANGPTL1 CLEC4E FPR1 LTC4S TCF21 CNTN6 TBX5 LRRN3 ABLIM1 RGS5 HSD3B7 ACVRL1 CLEC14A ABCA3 SELP SOX17 JAM3 SOSTDC1 CA3 EPAS1 VWF FOXF1 CDKN1C ADGRE3 SOX18 SNCA HSPA12B SERPING1 MAP2 TMEM88

Column: srep42573-s2.xls-Cluster3-Gene
Caption: Supplementary Dataset 1
Genes (27): STAP2 NDRG2 ARHGEF15 IKBKE RUNX2 FUT2 SPDEF EGFL7 MAPK13 ARHGEF19 TLCD1 GRIA1 SYNJ2 SACK1A KAT6B IL18RAP ATIC FARP1 MESP1 HABP2 FA2H GAB1 P4HA3 HIF3A PPAT TARBP1 TRPM2

Column: srep42573-s2.xls-Cluster4-Gene
Caption: Supplementary Dataset 1
Genes (36): SLC66A2 CDO1 FBXL19 ULK2 FRK TEK SLC67A1 CEMIP LSAMP PCDH12 CDKN3 IL11RA PDE1C NTNG1 ROBO4 RASIP1 SEPTIN4 NRN1 COX7A1 FGF2 EYA4 TBX4 ART4 TAL1 PTGIR PECAM1 AQP1 SCN2B AP1S1 DCC STAT5B FLT4 CLEC1A CDH13 GATA2 UTP25

Column: srep42573.nxml--Gene
Caption: (r ≤ −0.5) between gene expression and DNA methylation (Fig. 1F). As shown in **Table 1**  Genes with negative correlation between gene expression and methylationAQP1HABP2SPDEFEHFHMGN1SLC22A18ARHGEF19IL11RAGSTM5NIPSNAP1MESP1CPHDHD3DCCSTXBP6COX7A1RHOJPECAM1
Genes (18): COX7A1 EHF NIPSNAP1 AQP1 IL11RA DCC SPDEF ARHGEF19 CP RHOJ STXBP6 HDHD3 HABP2 MESP1 HMGN1 SLC67A1 GSTM5 PECAM1
